Paper: PMC6630735
Gene lists read by software from the paper's tables and supplementary files (Rummagene). Names were converted to human gene symbols, whatever the organism studied; row order is not kept.

Column: viruses-11-00570.nxml--Generation
Genes (5): F5, F3, F7, ATP5PF, F2
